Source: Rummagene, which extracts columns of genes from supplementary tables. Genes are given as human symbols even where the study used another organism, and not in the table's order.

Genes (15): IL4, IL5, IL9, IL13, IL15, CXCL10, VEGFA, IL10, IL17A, IL2, IL6, IL1RN, CCL5, IL7, CCL2
Column: fimmu-09-02157.nxml--Unnamed_0
Caption: 27 cytokines using plasma samples revealed a significantly higher concentration of IL-4, IL-5, IL-6, IL-**1**  Levels of cytokines in plasma of BD patients and HCIL-1βIL-1raIL-2IL-4IL-5IL-6IL-7IL-8IL-9IL-10IL-12 (p70)IL-13IL-15IL-17AEotaxinBasic FGFG-CSFGM-CSFIFN-γIP-10MCP-1MIP-1αMIP-1βPDGF-BBRANTESTNF-αVEGF

Paper: PMC6167483
